Source: Rummagene, which extracts columns of genes from supplementary tables. Genes are given as human symbols even where the study used another organism, and not in the table's order.

Genes (5): CES2 CYP2C19 CYP2C9 CYP2J2 SLC35A2
Column: DML-12-132.nxml--Unnamed_0
Caption: **3**  A comparison of conventional cryopreserved human enterocytes (CCHE) and MetMax™ cryopreserved human enterocytes (MMHE) in the activities of various drug metabolizing enzyme pathways. CYP3A4 activity was evaluated using midazolam (CYP3A4-1) and testosterone as (CYP3A4-2) substrates. Mean and standard deviations (sd) of triplicate samples are shown. *: activity observed with MMHE that are statistically significant (p<0.05) to be different from that for CCHE. MMHE/CCHE ratio was calculated using the following equation: Activity (MMHE)/Activity (CCHE) x 100%CCHECYP2C9CYP2C19CYP3A4-1CYP3A4-2CYP2J2UGTSULTCES2

Paper: PMC6350199
